Paper: PMC9938567
Source: Rummagene, which extracts columns of genes from supplementary tables. Genes are given as human symbols even where the study used another organism, and not in the table's order.

Column: 12877_2023_3810_MOESM3_ESM.docx-2-
Caption: For the detailed planning and implementation of level **3**  Additional file 3. Number of deficits and their colours during the Silver Index (SI) Measurement and information about how to go on for exercise planning using these characteristics (C = case)
Genes (5): C3 C6 C4A C2 C5

Column: 12877_2023_3810_MOESM3_ESM.docx-3-
Genes (8): C4A C7 C12orf57 C5 C2 C3 C9 C6

Column: 12877_2023_3810_MOESM3_ESM.docx-4-
Genes (10): C7 C6 C4A SUPT20H PLAC8 C9 C3 C5 C2 C12orf57
